Paper: PMC12784600
Source: Rummagene, which extracts columns of genes from supplementary tables. Genes are given as human symbols even where the study used another organism, and not in the table's order.

Column: 12929_2025_Article_1203.nxml--Gene
Genes (5): CCL5 GAPDH GPX1 IL10 IL6
